Source: Rummagene, which extracts columns of genes from supplementary tables. Genes are given as human symbols even where the study used another organism, and not in the table's order.

Genes (7): APOBEC3G, APOBEC3H, CUL5, CXCR6, HLA-C, PARD3B, TRIM5
Column: 1471-2148-12-237.nxml--Gene
Caption: was among the longest (in kb or SNPs) detected using our method (Additional file **1**)  Frequencies of alleles protective against HIV-1 in Biaka and Mbuti PygmiesNon-synonymous coding SNPAPOBEC3GAPOBEC3HCXCR6TRIM5PARD3BAssociated with HIV-1 infection/AIDS progression in an African American cohortCUL5HLA-CAssociated with HIV-1 infection/AIDS progression in a European cohortRPA12 (ZNRD1)

Paper: PMC3537702
